Gene lists read by software from the paper's tables and supplementary files (Rummagene). Names were converted to human gene symbols, whatever the organism studied; row order is not kept.

Genes (5): IL10, S100B, NEFL, FABP3, GFAP
Column: fneur-11-549527.nxml--Biomarker
Caption: biomarkers in discriminating patients with complete and incomplete recovery were NF-L, Aβ40, and IL-10 (**Table 7**)  Individual abilities of the eight different biomarkers in discriminating patients with complete and incomplete recovery without head imaging abnormalities sorted by partial area under the curve of the receiver operating characteristic (all, n = 55; complete recovery, n = 32; incomplete recovery, n = 23)NF-LAβ40IL-10GFAPH-FABPAβ42S100Bt-tau

Paper: PMC7661930
